Paper: PMC3418853
Source: Rummagene, which extracts columns of genes from supplementary tables. Genes are given as human symbols even where the study used another organism, and not in the table's order.

Column: zjw108.nxml--Gene_name
Caption: type II, and/or type III IFNs or likely to be affected by other regulators (**Table II**)  Impact of IFNs on NS1-regulated proteins in A549 cellsSERPINB9G6PDISG15AKR1C3TGM2MX1IFIT3LAP3APOL2PSME1WARSKRT7SOD2TXNRD1PDIA3HSPA5ACTR3NAMPTGDI1HNRNPKPNPALDH1A1
Genes (22): ACTR3 HNRNPK ISG15 KRT7 PNP GDI1 TXNRD1 SOD2 PSME1 IFIT3 G6PD HSPA5 APOL2 WARS1 ALDH1A1 AKR1C3 NAMPT TGM2 PDIA3 SERPINB9 MX1 LAP3
